Paper: PMC7687793
Source: Rummagene, which extracts columns of genes from supplementary tables. Genes are given as human symbols even where the study used another organism, and not in the table's order.

Column: 13073_2020_810_MOESM8_ESM.xlsx-Analysis_A-Unnamed_9
Caption: associations found may be driven by more extreme values of BMI (included N = 29**8**)  Additional file 8: Table S6A-C. Associations between DNA methylation and BMI in children, excluding studies with > 30% overweight or obesity. Results for CpGs with p-values < 1x10-4 are shown
Genes (47): ARHGEF7, ATP10A, C16orf89, C6, CD59, CDYL2, CFDP1, CLEC5A, COX7C, CREB3L2, CRYBA1, DCHS1, DCLK3, GALNT14, GPR176, HDAC4, HHEX, IFT27, ISLR, KIRREL1, L3MBTL2, LDHD, LEFTY2, LPCAT1, NID2, NT5M, PDLIM3, PLIN4, PRPF31, RALGAPA2, REEP1, RGS10, SH2B3, SKI, SORCS2, STK24, SYNE2, TCF7, TINAGL1, TMEM128, TNFRSF10A, TSPAN18, TTC29, VIT, ZBTB47, ZNF264, ZNF613

Column: 13073_2020_810_MOESM8_ESM.xlsx-Analysis_B-Unnamed_9
Genes (21): ALOX15, APCS, ASIC1, CLDN8, CYP2J2, DMTN, FLT3, INTS1, LMO3, MRGPRF, OBSCN, PCDHB7, PPP2R2B, PRSS55, PTH2, RTKN, SFRP5, SIAH2, STARD3, VAT1L, VPS50

Column: 13073_2020_810_MOESM8_ESM.xlsx-Analysis_C-Unnamed_9
Genes (198): ABAT, ABR, ACAP2, ADGRD1, ADGRL3, AKAP1, ANKFY1, ANKRD11, AP5S1, APLP2, ARHGAP26, ARHGEF4, ARID3A, ARMC7, B3GNT9, BAK1, BATF, BCL10, BCL9L, BHLHE40, BMPR1A, BRF1, BTG1, C1orf53, CANX, CAP1, CARD11, CASR, CBFA2T3, CBS, CCND2, CCNP, CDH23, CIB1, CLIP4, CMTM2, COL9A3, CPSF7, CSE1L, CYFIP1, DACT1, DBR1, DCBLD2, DERL1, DPP10, DPPA2, DRC9, DTX1, DUSP29, EED, EMILIN2, EPN1, EPSTI1, FBLL1, FBXO31, FCRL2, FGFR2, FMNL3, FNDC5, GALR2, GMPPB, GPATCH1, GRAMD1A, GSC, HECA, HMGN2, HOMER1, HPS6, ICAM1, IFT140, IL10RA, INPP5J, IRS2, ITPRIPL2, JMY, KAT2B, KCNN3, KCTD13, KISS1R, LASP1, LOC728743, LOXL1, LRRC66, MAFG, MAP1LC3A, MCCC2, MED26, MEGF11, MICOS10, MICU2, MLST8, MTRFR, MUCL1, NANOS3, NAPB, NDUFA6, NFATC1, NFATC4, NFRKB, NIPSNAP1, NOD1, NPM1, NR1I2, NRIP1, OASL, OGDH, ONECUT2, OR51E2, PAG1, PAX1, PFKFB3, PIGQ, PLXNC1, PMVK, POLR2E, PRDM15, PRKAG2, PRKCH, PRMT1, PRPH2, PSME4, PTGER2, PTPRG, RBBP8, RBSN, RFX2, RGS10, RNF130, RPS6KA1, RPS6KC1, RWDD1, SCPEP1, SEPTIN1, SFMBT2, SH3YL1, SKI, SLAMF7, SLC25A29, SLC25A38, SLC35E3, SLC38A10, SLC43A2, SLC6A3, SLC9A3, SLFN13, SMAD4, SMG6, SMIM14, SOCS3, SPNS2, SQLE, STARD3, STK32C, STK35, SUV39H2, SV2B, TAOK1, TBCEL, TENM2, TFDP1, TIE1, TIPE1, TJP2, TLR5, TMEM120A, TMEM131L, TNFSF13B, TOP2B, TOR3A, TP53INP2, TRAPPC10, TRAPPC9, TRIM16, TRIP6, TSC22D2, TTC38, TXNDC5, UBE2G2, UBN2, UPP1, UQCRC2, UROS, USP6NL, VMP1, VPS13B, VPS53, WARS2, WDR75, WIPI2, WNT7B, ZCCHC8, ZDHHC8, ZFYVE27, ZNF35, ZNF577, ZXDC, ZZEF1, ZZZ3

Column: 13073_2020_Article_810.nxml--Nearest_gene
Caption: Table 1. Genomic inflation factors (lambdas) for the main meta-analyses ranged between 0.97 and 1.**2**  CpG sites at which DNA methylation was associated with child or adolescent BMISFRP5SLC43A2ABATZNF35–DTX1SNORD30; SNORD22; SNORD29; SNORD31; SNHG1CYFIP1MAP1LC3ASFXN5
Genes (8): ABAT, CYFIP1, DTX1, MAP1LC3A, SFRP5, SFXN5, SLC43A2, ZNF35

Column: 13073_2020_810_MOESM3_ESM.xlsx-Analysis_A-Unnamed_8
Caption: inverse variance-weighted meta-analysis using METAL [46, 47]. All follow-up analyses were conducted in R [**3**]  Additional file 3: Table S2A-D. Associations between DNA methylation and BMI in the main meta-analyses. Results for CpGs with p-values < 1x10-4 are shown
Genes (32): ARHGEF7, ATP10A, C12orf43, C6, CDC16, CLEC5A, CRYBA1, DCHS1, DCLK3, DORIP1, EFNB3, EXD3, IFT27, ISLR, KANK4, L3MBTL2, LRRC3, MYEOV, NID2, NMBR, NT5M, RALGAPA2, REEP1, RPS6KA5, SCRT1, SH2B3, SLC9A3, TNFRSF10A, TTC29, ZBTB47, ZDHHC14, ZNF541

Column: 13073_2020_810_MOESM3_ESM.xlsx-Analysis_B-Unnamed_9
Genes (26): ALOX15, AP2B1, APCS, ARID1B, ARSJ, CKM, CLDN8, COL9A3, CYP2J2, FLT3, H1-0, HEY2, IL16, INTS1, JPH3, LYSMD2, MANEA, MRGPRF, PCDHB7, PPP2R2B, PRSS55, PTH2, SFRP5, SVIL, TRERF1, VAT1L

Column: 13073_2020_810_MOESM3_ESM.xlsx-Analysis_C-Unnamed_9
Genes (218): ABAT, ACAP2, ADGRD1, ADGRL3, AHDC1, AKAP1, ANKRD11, AP5S1, APBB1, APLP2, ARF1, ARHGAP26, ARHGEF3, ARID3A, ARMC7, ATP5F1C, AUTS2, B3GNT9, BANP, BCL10, BHLHE40, BMPR1A, BRF1, CACNA2D4, CAP1, CARD11, CASR, CBFA2T3, CBS, CBX5, CCND2, CDC40, CFAP20, CIB1, CLIP4, CLUH, CMTM2, CNNM4, COASY, CPSF7, CSE1L, CXCR4, CYFIP1, DAB1, DBR1, DCBLD2, DERL1, DKK4, DNER, DPP10, DPPA2, DRC9, DTX1, DUSP29, DUSP6, E4F1, EED, EMILIN2, EPN1, EPSTI1, ETS2, FAM111A, FBLL1, FBXL19, FBXO31, FCRL2, FGFR2, FMNL3, FNDC5, FRS2, GMPPB, GRAMD1A, GSK3A, HECA, HIF1A, HPGDS, HS3ST5, HYAL2, ICAM1, IHH, IL10RA, INPP5J, INPP5K, ITPRIPL2, JMY, KAT2B, KCNK2, KCNN3, KCNQ1, KCTD13, KDM2B, KISS1R, LAMP5, LARP4, LASP1, LHFPL3, LOC728743, LRRC66, MADD, MAFG, MAGEF1, MAP1LC3A, MBIP, MCCC2, MFSD1, MGARP, MICOS10, MUCL1, MYO1A, MYO5C, NANOS3, NCOR2, NDUFA6, NFATC1, NHEJ1, NIPA2, NIPSNAP1, NPM1, NR1I2, NR2E3, NTF3, OASL, OGDH, PAK6, PEAR1, PFKFB3, PITX1, PKD1, PLD3, PLXNC1, PMVK, PRDM11, PRDM15, PRKCH, PRMT1, PRPH2, PRSS54, PSME4, PTPRG, PTPRS, PUM3, QSOX2, RAB32, RBSN, RDX, RFTN1, RFX2, RHBDF2, RPS6KA1, RPS6KC1, RRP12, RTEL1, RWDD1, RYR1, SERP2, SFMBT2, SH2B2, SH2D4A, SKI, SLAMF7, SLC25A10, SLC38A10, SLC43A1, SLC43A2, SLC9A3, SLFN13, SMG6, SMIM14, SMURF1, SND1, SPG21, STARD3, STIM1, STK32C, TAS1R1, TBCEL, TDRD6, TENM2, TFDP1, TIE1, TIPE1, TJP2, TMEM120A, TMEM25, TMPRSS7, TNFSF13B, TOP1MT, TOP2B, TP53INP2, TRAIP, TRAPPC9, TRIM16, TRIP6, TSC22D2, TSC22D4, TTC38, UBE2G2, UPP1, UROS, VAT1L, VMP1, VPS13B, VPS53, VWA5B1, WARS2, WDR70, WIPI2, WNT7B, ZBTB46, ZCCHC8, ZFP36L1, ZFYVE27, ZNF260, ZNF35, ZNF577, ZNF609, ZXDC, ZZEF1

Column: 13073_2020_810_MOESM3_ESM.xlsx-Analysis_D-Unnamed_9
Genes (90): ABAT, ABCG1, ADORA2A, AHDC1, AHRR, AMER3, ANP32A, ASH2L, B4GALT7, BAG2, BTBD3, CA3, CAPZB, CCDC62, CCR6, CD22, CD96, CHLSN, CIDEA, CLEC16A, CMIP, COL1A1, CRYGC, CXCL17, DLGAP4, DPP10, EHD4, ELF3, ELOVL7, FAM13A, FAR2, FBRSL1, FOS, FOXJ3, FSD2, FXN, GJA3, GPR26, GRK7, GRM3, GTPBP10, HDAC4, HNRNPD, HPSE2, IGSF9B, IQCE, JAZF1, KLHL7, KY, LGR5, LMNTD2, MAP1B, MARVELD3, ME3, MICAL3, MRPL52, MYO15B, NINJ2, OPCML, PCNX3, PEX16, PHC3, PHF20L1, PRR5, RAPGEF5, RFX2, RPS6KA2, SALL1, SATB1, SBNO2, SFXN5, SKI, SLC24A4, SLC26A9, SMARCB1, SPATA31H1, SPRY2, SPRY4, SSBP2, TAGLN3, TECR, THOC1, TNFSF11, TNIP2, TOB1, TOX2, VGLL4, XXYLT1, ZFAND3, ZNF841

Column: 13073_2020_810_MOESM7_ESM.xlsx-Analysis_A-Unnamed_9
Caption: European ancestry only (N = 2902 (excluding three studies for analysis A), N = 365**7**  Additional file 7: Table S5A-C. Associations between DNA methylation and BMI in children of European ancestry only. Results for CpGs with p-values < 1x10-4 are shown
Genes (52): ARHGEF7, ATP10A, BEND3, C6, CD59, CDYL2, CHST10, CLEC5A, COX7C, CREB3L2, CRYBA1, DCLK3, GALNT14, GPR176, GRIN2C, HAPSTR1, HDAC4, IFT27, ISLR, L3MBTL2, LDHD, LEFTY2, LPCAT1, MYEOV, N4BP2L2, NID2, NT5M, PDLIM3, PLIN4, PRPF31, RALGAPA2, REEP1, RGS10, SH2B3, SKI, SLC51A, SLFN13, SORCS2, STK24, SYNE2, TCF7, TINAGL1, TMEM128, TMEM200B, TNFRSF10A, TNFRSF10B, TSPAN18, TTC29, VIT, ZIC4, ZNF264, ZNF613

Column: 13073_2020_810_MOESM7_ESM.xlsx-Analysis_B-Unnamed_9
Genes (22): ALOX15, AP2B1, APCS, ASIC1, BANP, CLDN8, COL9A3, CYP2J2, DMTN, FLT3, INTS1, MRGPRF, OBSCN, PCDHB7, PPP2R2B, PRSS55, PTH2, SFRP5, SIAH2, STARD3, SV2C, VAT1L

Column: 13073_2020_810_MOESM7_ESM.xlsx-Analysis_C-Unnamed_9
Genes (200): ABAT, ABR, ACAP2, ADGRD1, ADGRL3, AKAP1, ANKFY1, ANKRD11, AP5S1, APLP2, ARHGAP26, ARHGEF4, ARID3A, ARMC7, B3GNT9, BAK1, BATF, BCL10, BCL9L, BHLHE40, BMPR1A, BRF1, BTG1, C1orf53, CANX, CAP1, CARD11, CASR, CBFA2T3, CBS, CCND2, CCNP, CDH23, CELF2, CIB1, CLIP4, CMTM2, COL9A3, CPSF7, CSE1L, CYFIP1, DACT1, DBR1, DCBLD2, DERL1, DPP10, DPPA2, DRC9, DTX1, DUSP29, EED, EMILIN2, EPN1, EPSTI1, FBLL1, FBXO31, FCRL2, FGFR2, FMNL3, FNDC5, GALR2, GMPPB, GPATCH1, GRAMD1A, GSC, HECA, HMGN2, HOMER1, HPS6, ICAM1, IFT140, IL10RA, INPP5J, IRS2, ITPRIPL2, JMY, KAT2B, KCNN3, KCTD13, KISS1R, LASP1, LOC728743, LOXL1, LRRC66, MAFG, MAP1LC3A, MCCC2, MED26, MEGF11, MICOS10, MICU2, MLST8, MTRFR, MUCL1, NANOS3, NAPB, NDUFA6, NFATC1, NFATC4, NFRKB, NIPSNAP1, NOD1, NPM1, NR1I2, NRIP1, OASL, OGDH, ONECUT2, OR51E2, PAG1, PAX1, PFKFB3, PIGQ, PLXNC1, PMVK, POLR2E, PRDM15, PRKAG2, PRKCH, PRMT1, PRPH2, PSME4, PTGER2, PTPRG, RBBP8, RBSN, RFX2, RGS10, RNF130, RPS6KA1, RPS6KC1, RWDD1, SCPEP1, SEPTIN1, SEPTIN9, SFMBT2, SH3YL1, SKI, SLAMF7, SLC25A29, SLC25A38, SLC35E3, SLC38A10, SLC43A2, SLC6A3, SLC9A3, SLFN13, SMAD4, SMG6, SMIM14, SOCS3, SPNS2, SQLE, STARD3, STK32C, STK35, SUV39H2, SV2B, TAOK1, TBCEL, TENM2, TFDP1, TIE1, TIPE1, TJP2, TLR5, TMEM120A, TMEM131L, TNFSF13B, TOP2B, TOR3A, TP53INP2, TRAPPC10, TRAPPC9, TRIM16, TRIP6, TSC22D2, TTC38, TXNDC5, UBE2G2, UBN2, UPP1, UQCRC2, UROS, USP6NL, VMP1, VPS13B, VPS53, WARS2, WDR75, WIPI2, WNT7B, ZCCHC8, ZDHHC8, ZFYVE27, ZNF35, ZNF577, ZXDC, ZZEF1, ZZZ3

Column: 13073_2020_810_MOESM4_ESM.xlsx-Analysis_A-Unnamed_12
Caption: Underweight children were excluded from these analyses, leading to sample sizes of N = **4**  Additional file 4: Table S3A-D. Associations between DNA methylation levels and overweight/obesity versus normal weight. Results for CpGs with p-values < 1x10-4 are shown
Genes (23): ADGRB3, C6, CACNA1H, CKS2, CWF19L1, CYS1, DDIT4, HOXA4, HTR3D, KCNV1, LRRC3, MAPK15, MOBP, MYLIP, NR4A2, NTM, NWD2, PCSK2, RNFT1, RPS6KA2, SMOC2, TRIM66, TSHZ3

Column: 13073_2020_810_MOESM4_ESM.xlsx-Analysis_B-Unnamed_12
Genes (9): CDK14, CYP1A1, DST, ENTPD8, GPR153, NIBAN3, PIK3R2, QDPR, ZDHHC20

Column: 13073_2020_810_MOESM4_ESM.xlsx-Analyis_C-Unnamed_12
Genes (55): ABAT, ADCY3, AFDN, ANKH, APOA5, ATG3, BAHCC1, CDC16, CDH4, CLTCL1, CLYBL, COL9A3, COX5B, CRYL1, DNER, EFEMP1, EPB41L2, EVI5L, FAM91A1, FOXN3, GPR158, GRAMD1A, GRIK5, GSC2, HTR1E, KLHDC8A, KMT2E, LARS2, LTA4H, MESP1, MIMS1, MPZL1, MYO5C, NR2E3, PLCH2, POLR2B, PROP1, RAB32, RASA3, RGS1, RTEL1, SERPINB6, SH2B2, SKI, SLC34A2, STEAP3, STIMATE, TCF3, TMPRSS7, TPST1, TRIO, TTC38, ZFPM1, ZNF34, ZNF799

Column: 13073_2020_810_MOESM4_ESM.xlsx-Analysis_D-Unnamed_12
Genes (52): ABAT, ACSL6, ADARB2, AHRR, ATG4D, BTG2, CCDC28B, CUX2, DAGLA, DERL1, DNALI1, DOCK1, DPYSL2, DRC12, EDARADD, FAAP20, FGF2, FOS, GPR20, HPCA, KCNJ9, KLHL21, LY6K, MAD1L1, MEGF6, MYO7A, NMU, PFKP, PKP1, PLCB1, PNMA1, POMC, PPP1R13L, PRR5L, PYY, RNF4, SACS, SBNO2, SGTA, SIGIRR, SKI, SLC26A9, SPRY4, SPSB4, SSBP2, STAC2, TMEM108, WDR90, ZC3H12D, ZFAND3, ZNF536, ZNF841

Column: 13073_2020_810_MOESM9_ESM.xlsx-Analysis_A-Unnamed_9
Caption: we repeated the meta-analyses including studies with participants of European ancestry only (N = 2**9**)  Additional file 9: Table S7A-D. Associations between DNA methylation and BMI in childhood and adolescence, excluding studies with participants of non-European ancestry, those with a high percentage (>30%) of children with overweight/obesity, and, finally, studies with a population for this analysis that was selected based on a particular exposure or outcome
Genes (76): ATP10A, B9D1, CA5A, COXFA4, CTDP1, CTDSP1, DMXL1, EBF3, EGFLAM, ELF2, FGFR1, GALNT14, GLIPR1L1, GPBP1, GRAMD4, GRIN2C, GRIP2, GRK1, GTSF1, HADHA, HOXC11, INPP5F, L3MBTL2, LAP3, LDHA, LRTOMT, MAD1L1, MDK, MRGPRF, MRPS35, MYEOV, NOL4, NPY1R, OGA, OR8B12, PEX14, PITPNM1, PLAA, PRDM16, PRKAR1B, PRR7, PTBP1, RALGAPA2, RARA, REEP1, RELN, RETREG1, REX1BD, RGS10, SEC61A2, SEM1, SH2B3, SKI, SLC9A3, SMAD7, SORCS2, SPTBN2, SPTBN4, SRSF7, STK24, SYNC, TAF4, TDO2, TINAGL1, TMPO, TNFSF13B, TOMM34, USP15, UVSSA, VIM, ZC2HC1B, ZFYVE28, ZNF563, ZNF660, ZNF772, ZNF83

Column: 13073_2020_810_MOESM9_ESM.xlsx-Analysis_B-Unnamed_9
Genes (78): AATF, ABAT, ABHD2, ABL1, ADGRL1, AKAP13, APLP2, ASB14, ATP4A, BTBD3, C5orf52, CABLES1, CARD11, CCDC63, CD300LG, CITED2, CKAP2L, CLIP3, CNOT1, COBL, COL9A3, COPG1, DISP2, ELOC, ENAH, FAM135B, FLNB, FLT3, FNBP4, GBX1, GFAP, GLUL, HNRNPH1, KBTBD11, KNSTRN, LAD1, LDB3, LTV1, LYPLA2, MAP3K9, MMP25, MPPE1, MPPED1, MYOM2, NAV2, NKAIN2, OAZ1, OR8K3, PAPOLA, PARD3, PITX2, PNPLA7, PPFIBP2, PRG3, RREB1, SCAMP5, SEC14L5, SIAH2, STARD3, SUPT16H, TBC1D14, TFAP2E, TFR2, TGM7, TMEM201, TPST2, TRA2A, TRERF1, TRIM66, TTBK1, U2AF2, VPS51, WASHC2C, YY1AP1, ZBTB46, ZNF652, ZNF793, ZSCAN20

Column: 13073_2020_810_MOESM9_ESM.xlsx-Analysis_C-Unnamed_9
Genes (415): ABAT, ABCF2, ABR, ABTB3, ACAP2, ACSF3, ADARB2, ADGRD1, ADGRL3, ADM5, AHCYL2, AKAP1, AKT2, AMIGO3, ANKRD9, APC, ARB2A, ARHGAP26, ARHGEF10, ARHGEF17, ARHGEF3, ARID3A, ARL13B, ARL6IP6, ASPHD2, ATP2B1, ATP2C1, ATP5F1C, AVPR1A, B3GNT2, B3GNT9, BAALC, BAK1, BAZ1A, BAZ1B, BCL10, BECN1, BLZF1, BMPR1A, BTG1, C1orf53, C2orf15, C3orf70, CACNA2D1, CAMKMT, CANX, CAPN10, CAPS2, CARD11, CASR, CATSPERG, CBFA2T3, CBS, CCDC134, CCDC51, CCND2, CCNP, CD36, CD8B, CDK18, CDK19, CDK6, CDKAL1, CDKN1C, CEBPA, CELF2, CEP63, CFAP20, CIMIP2C, CISH, CLASP1, CLEC2A, CLIP4, CLUH, CLYBL, CMIP, CMTM2, CMTM7, COL10A1, COL1A1, COL4A2, COMMD3, CPNE5, CPSF7, CPT1A, CREBRF, CTBP2, CTNNA3, CYFIP1, DACT1, DBR1, DCAF6, DERL1, DHCR24, DKK3, DNER, DOK1, DPH7, DPPA2, DTX1, DUSP5, DUSP6, DYNC1H1, ELMO1, EMC8, EMILIN2, ETS1, ETS2, EXOSC3, FAM110B, FAM117A, FAM120AOS, FAM161A, FANCC, FBLL1, FBXO31, FYN, GABRA4, GABRG2, GAD2, GALK2, GCDH, GCHFR, GLRX5, GMPPB, GOPC, GOSR1, GPR150, GSK3A, H3-3A, HACL2, HDGF, HECA, HIC1, HIF1A, HIGD1A, HMGXB3, HOMER1, HPS4, HSPA4, ICAM1, IFT140, IHH, IL10RA, IL17C, INPP5J, INPPL1, INTS5, IRF1, IRF2BP1, IRX3, ITPK1, ITPKB, ITPRIPL2, JMY, KAT2B, KCNA6, KCNK12, KCNK2, KCTD13, KIAA0232, KIF2A, KISS1R, KLHL28, KNOP1, KTN1, L3MBTL4, LASP1, LATS2, LDHAL6A, LGSN, LHX4, LHX6, LIMD2, LIMK1, LOXL1, LPAR6, LPP, LRRC66, LRRC8A, LTBP4, LZTR1, MADD, MAFG, MAP1LC3A, MAST1, MCCC2, MED25, MED26, MEMO1, MESP1, METAP1, MICA, MLX, MN1, MOB1B, MRPL10, MRPL43, MSL2, MTARC2, MTDH, MTRFR, MUCL1, MUS81, MXD3, NANOS3, NAPB, NAXD, NDC1, NDRG3, NDUFA2, NDUFA6, NEURL4, NFATC4, NFIA, NIPSNAP1, NKX2-5, NOD1, NPM1, NPM2, NPR3, NPTXR, NR3C1, NUDT12, OASL, OR51E2, OR52A1, OSTN, OTP, PAFAH1B1, PAK2, PCDH9, PCDHA7, PDE3A, PDHB, PDK4, PFDN2, PIEZO2, PIGQ, PIK3R2, PIK3R5, PKM, PLCH2, PLXNC1, PMCH, PMF1, PMVK, PPFIA2, PPIL2, PPP1R27, PPP1R35, PPP2R5D, PPP4R1, PRDX5, PRKCH, PRMT1, PRR29, PSMA7, PSME4, PTGER2, PTPN7, PUM3, QTGAL, RAB11FIP1, RALGDS, RAP2A, RARA, RASSF2, RBBP8, RBM14, RBM15B, RBSN, RDH11, RDX, RFX2, RNF130, RO60, ROBO3, RPL9, RPS6KA1, RPS6KC1, RRP12, RSPO3, RTEL1, RUSC1, SAMD5, SAMM50, SBF1, SDC2, SEC24D, SEC31A, SELENOI, SEPHS1, SEPTIN1, SEPTIN9, SERINC3, SH3YL1, SHCBP1L, SIGMAR1, SIX4, SKI, SLAMF7, SLC16A9, SLC22A15, SLC25A29, SLC35A3, SLC38A10, SLC43A2, SLC6A17, SLC6A3, SLC9A3, SLC9D1, SLFN13, SMAD5, SMAD6, SMARCAD1, SMCHD1, SMIM45, SND1, SOCS1, SOX5, SP3, SPG21, SPN, SPNS2, SPOCK2, ST7, STAG1, STK17A, STXBP5, TADA1, TAOK1, TBC1D4, TBCC, TEDC1, TENM2, TFAP2B, TFDP1, TGOLN2, THRAP3, TIE1, TIPE1, TJP2, TLE3, TMEM120A, TMEM131L, TMEM161A, TMEM60, TMEM72, TNFSF13B, TNRC18, TOMM6, TOP2B, TOR3A, TP53INP2, TRAF7, TRAPPC10, TRAPPC5, TRAPPC9, TRIB1, TRNAU1AP, TSC22D2, TSLP, TSPAN13, TSPAN3, TTC13, TUBA1C, TUBB4A, TXNDC5, UBA6, UBE2E2, UBE2G2, UBE2K, UBL3, UBR3, URB2, USP39, USP4, UXS1, VASH2, VMP1, VPS13B, VPS53, VRK2, VRK3, WARS2, WASF1, WASL, WDR38, WDR62, WDR83, WIPI2, WNT7A, WNT7B, WSCD1, YAE1, YARS1, ZCCHC8, ZDHHC1, ZFP36, ZNF142, ZNF160, ZNF248, ZNF335, ZNF35, ZNF577, ZNF609, ZNF622, ZNF655, ZNF8, ZNF831, ZNRF2, ZXDC, ZZEF1, ZZZ3

Column: 13073_2020_810_MOESM9_ESM.xlsx-Analysis_D-Unnamed_9
Genes (89): ABAT, ABCG1, ADORA2A, AHDC1, ASH2L, BAG2, BAHCC1, BTBD3, CA3, CAPZB, CCR6, CHLSN, CIDEA, CKAP5, CMIP, COL1A1, CXCL17, CYFIP2, DHRS12, EHD4, ELOVL7, FAM13A, FBRSL1, FGF5, FSD2, GC, GJA3, GPR26, GPRIN3, GRK7, GRM3, GTPBP10, HDAC4, HNRNPD, HPSE2, IGSF9B, IQCE, KLHL7, LDAH, LGR5, LMNTD2, MAP1B, MARVELD3, MATK, ME3, MECOM, MICAL3, MT3, MYO15B, NFYA, NINJ2, NOTO, OPCML, PCNX3, PCOLCE2, PEX16, PFKFB3, PHC3, PHF20L1, POLK, PRR5, RAI1, RFX2, RPS11, RPS6KA2, RPTOR, SALL1, SATB1, SBNO2, SFXN5, SKI, SLC24A4, SLC26A9, SMARCB1, SPATA31H1, SPRY4, STARD6, TBC1D23, TECR, THOC1, TNIP2, TOB1, TOX2, VGLL4, XXYLT1, ZFAND3, ZIC4, ZNF841, ZSCAN31
